Gene lists read by software from the paper's tables and supplementary files (Rummagene). Names were converted to human gene symbols, whatever the organism studied; row order is not kept.

Genes (18): PDLIM7 NCAM1 TNFRSF8 IL1RAP IL3RA FLT3 CD22 CD38 TNFRSF17 FCER2 CD70 TNFRSF13C GPRC5D CD33 ROR1 CD19 KLRK1 SDC1
Column: cjh-41-11-964.nxml--靶抗原
Caption: CD19靶点是目前B细胞肿瘤CAR-T细胞治疗中使用最成熟、最广泛的靶点。2003年Cooper等[12]就报道，其团队构建的CD19特异性CAR-T细胞可以有效识别并杀伤CD19+急性B淋巴细胞白血病（B-ALL）和淋巴瘤细胞[12]。2004年含4-1BB共刺激分子片段的CD19 ScFV-BB-ζ CAR-T细胞发表[3]。2006年，含CD28共刺激分子片段的CD19 ScFV-CD28-ζ CAR-T细胞被报道[13]。CD19 CAR-T细胞已成为B细胞肿瘤CAR-T细胞治疗的主要产品。除CD19之外，针对CD20、CD22、CD79b、ROR-1等设计研发的CAR-T细胞，其临床应用的数据也在不断积累（**表1**  血液系统肿瘤嵌合抗原T细胞（CAR-T细胞）靶点汇总CD19CD3ζ, CD28 and 4-1BBCD20CD22CD23CD30CD33CD38CD44v6CD56CD70CD79bCD117（c-kit）CD123CD138CD319（CS1, SLAMF7）CD371（CLL-1）BCMABAFF-RFLT3FRβGPRC5DIgκIL1RAPLewis YLMP1MMG49NKG2DROR1

Paper: PMC7767799
